Gene lists read by software from the paper's tables and supplementary files (Rummagene). Names were converted to human gene symbols, whatever the organism studied; row order is not kept.

Genes (41): RPN1 TMEM106B NUP210 MAN2A1 DDOST MGAT2 SLC2A3 HM13 HS2ST1 MOGS FLOT1 TMX3 SLC16A3 LAMP2 CANX TOR1AIP1 LAMP1 SSR2 VDAC2 TNFRSF4 STT3B PLAUR LMAN1 CD74 COX6C THY1 LMAN2 EMC1 GALNT2 CYC1 FLOT2 TMED9 TMED7 TM9SF3 ERAP2 CLIC1 SLC2A1 TMED2 KIDINS220 MT-CO2 STT3A
Column: mmc5.xlsx-Significantly_Upregulated-Protein_Gene
Caption: Supplemental Table S5

Genes (22): GPR55 IL18R1 CD101 CD38 LDLR ATP13A3 CRLF2 NCR3 IL17RB GPR15 NRP1 TIGIT ANTXR2 CD40LG LAIR1 ITGA6 IL12RB1 SLC20A2 CSF1 SELL EPHB1 RNF149
Column: mmc5.xlsx-Significantly_Downregulated-Protein_Gene
Caption: Supplemental Table S5

Genes (650): LMBRD1 FAM20B PTGFRN LRRC59 P2RY11 SLC44A2 NMUR1 ICAM3 KLRG1 SSR2 ST6GAL1 ITGA4 NPTN CXCR4 EVI2A CD40 IL6ST TNFRSF1A SPPL2B AGPAT5 BTLA LTB SCAMP3 SORT1 TMEM106B HLA-DQB2 SPINT2 SEC63 FAM234A DPP4 ADAM8 ELOVL1 PTPRJ VDAC2 TNFRSF18 SLC12A6 TOR4A CD40LG TSPAN31 HLA-DPB1 PIGS TGFBR2 CD86 HEG1 PLXNB2 ATAD3A HLA-DRA CCR4 IQGAP1 TMCO1 GPR107 TAPBP CD47 HLA-DRB1 LRRC8D S1PR4 TNFRSF4 NUP210 B4GALT3 ZMPSTE24 CD53 SFXN1 HLA-C STX4 PLXNA4 SLC26A2 HGSNAT KRT1 CD109 SEMA4D FUT8 SLC5A6 MICA LMAN2 CHPF2 PLXNC1 ATP7A HLA-DPA1 PGRMC1 NNT PRAF2 SLC25A1 AP2M1 SLC7A5 SEC22B GALNT11 LY9 ANO9 PEX11B SEC61A1 PLXNB1 NDUFB11 XXYLT1 CD82 IL10RB JKAMP M6PR GPAA1 SLC39A10 ATP1A1 FLOT1 ABCC4 TNFRSF9 CD226 CD101 IGSF8 MT-ND4 SLCO4A1 CD74 IL21R CD200 STK10 GOLM2 ADCY3 UBR4 LPAR5 NCOR2 TCIRG1 RTN4 MPPE1 GNA13 EMC1 IL2RG PTPRS BTN2A1 PIGK MOGS CCR7 TMEM167A LAX1 IL27RA DCXR SLC39A6 NCR3 VCAM1 SYNE1 SLC38A10 CD7 ITGAV LRBA CLPTM1 AMIGO1 SLC3A2 GPR68 SIGIRR ERMP1 TMEM63C TM9SF1 CD44 SLC39A14 RAB27A EMB TPST2 CNNM4 STIM1 HLA-A CD3D ADA FLVCR1 SLC30A1 ELAPOR1 ABCB1 PDCD6 TRPV2 LAIR1 EFTUD2 SLC9A7 L1CAM UQCRFS1 TMED9 CD83 AP2B1 SLC43A3 CD37 TBXA2R SLC35B2 NOTCH1 TNFRSF25 APMAP CPT1A DNAJA1 ENPP1 EHD1 RER1 FGFR1 SPCS2 SACM1L ADAM15 TMEM245 ANTXR2 HLA-E LAMP2 RACK1 P2RX4 MAN2A1 SLCO3A1 SLC1A4 SEMA4A DCBLD1 ADGRG1 KLRD1 TGFBR1 GPR183 CD8A SLC12A2 PRKAR1A CD244 ITGA3 HLA-DRB3 TMEM43 TOMM22 BPNT2 TMX3 PIGT APBB1IP IFNGR1 NCEH1 CLPTM1L NCKAP1L TOR1AIP1 IL4R SLC25A5 ADAM10 RHOA GALNT2 SEMA4C PECAM1 RAB1B SLC15A4 BMPR2 MAN1A2 CAP1 SUSD1 TMEM33 LDLR SLC2A13 DAG1 ARL6IP5 TM2D1 ST3GAL1 ITGA6 B3GAT3 SLC4A2 LAMP3 RAB35 SLC29A1 HLA-DRB5 TOMM70 IFNAR2 HYAL2 SLC25A6 AAK1 TOR1AIP2 LSP1 SLC6A6 LGALS1 LRRC8A ATP6V0A2 JAM2 CD48 PTPRCAP GPR174 PHEX MFGE8 ACP2 DPEP2 ESYT2 TGOLN2 ACVR1 CD5 ATP1B1 NELL2 SEC11A PIP4K2A ICAM2 ANXA2 SLC38A1 ENG TAP1 ATP6AP1 CD9 TMED7 TM9SF3 SRPRB ITGA1 ABHD12 ACE CANX STT3B ITGB2 EPHA1 SPCS3 ATL3 ECE1 CD4 ANO6 SSR1 RNF149 TMED4 SLC5A5 MT-ND5 SLC16A1 CD99L2 CPNE1 SLC25A20 CDC50A YIF1B CACNA2D2 ADCY7 CD58 CALHM2 MT-CO2 PLAUR HM13 PTDSS1 TSPAN14 CLDND1 SPTLC1 ATP11B PGRMC2 SEL1L CD72 TMPPE PSD4 RFTN1 RELL1 RPSA LY75 CD274 SLC36A4 SLC9A1 TMX4 SEMA4B PTK7 SLAMF1 MT-ND3 MGAT4A THY1 EBP MT-CO3 IL17RA BSG ATP5MK TSPAN33 TMED10 CRLF2 VNN2 NT5E NTRK1 PVR SLC35E1 TMIGD2 RPN2 B3GALT6 RHOG SLC25A22 ORAI1 CCDC47 SLC33A1 NRCAM BST2 GPR171 RAB8A FLOT2 SLC46A1 CANT1 TMEM87A LRRN3 SLC4A7 SCARB1 ABCC1 ERGIC2 TXNDC15 BAX ITGAL MRC2 GIMAP5 BTN3A3 ADAM17 OPA1 CRTAM P2RY8 C16orf54 MGAT1 MPZL1 SLC2A1 SLC25A10 CD164 STT3A IGF1R TRAM1 TMC6 ATP1B3 NDUFB3 GPR180 LAG3 GIMAP1 HLA-DQA1 CPM CLEC2B TECR CDC42 FCMR HLA-B SLC19A1 IL3RA MELTF TNFRSF11A TMUB1 MGST3 LRCH4 RAB8B HS2ST1 PIEZO1 PTPRC SYPL1 VDAC3 BTD ATP11C SLC12A7 EMP3 PDCD1 IL2RA MGAT2 TMPO ATP6AP2 S1PR1 GLIPR1 IL10RA C1orf159 MPZL2 ITGAM GPR15 SPN GNPTAB F11R EPHA4 MAGT1 MPC2 KCNA3 CD2 SCARB2 SLC38A5 SLC5A3 GCNT1 MR1 SLC23A2 COL6A1 SLC16A3 ADGRG5 TIMM50 IL18R1 BTN3A1 GYPC MIA3 ITGB1 SLC27A2 ESYT1 NDUFB8 ITGA5 CD96 KIT TMEM94 REEP5 GOLM1 TSPAN3 SYNE3 TRAT1 QSOX2 CLEC2D SIT1 HLA-DQB1 LFNG AFG3L2 ULBP3 HAVCR2 PLPP1 SLC25A12 SDK2 NCLN SLC25A3 SORL1 GNG2 VIPR1 TSPAN4 P2RX7 SLC11A2 CD28 NCSTN SELL ENTPD1 SLC20A2 ACSL5 LMF2 SLAMF7 HACD3 ACSL4 PTGER4 SELPLG ATP2B4 GPR55 SPTLC2 CXCR3 TMX1 EFNB1 LNPEP CD300A ITGB7 ALCAM CLIC1 SEC61B B3GNT2 CD99 MTCH2 GGT1 PTGIR GALNT7 CD27 SLAMF6 ICAM1 SSR4 PTPRA COX6C RECK TFRC ATP2A2 ERGIC3 ERAP1 FAS MAN2A2 CNNM3 CD3E PTGER2 FKBP11 IGFLR1 ITGAE JAML AMIGO3 NDUFB5 ERAP2 IMMT NAE1 SLC43A1 NDUFB6 CYC1 STING1 MSN SLC12A9 PGAP6 B4GALT1 SLC61A1 MTDH PRNP IGF2R TMEM9B TAP2 RDH11 ATP2A3 BTN3A2 CD200R1 CD84 NEO1 RAC1 LRRC8B TNFRSF14 PIK3IP1 TSPAN13 KLRK1 SLC25A11 TGFB1 ST6GALNAC6 CD33 MT-CO1 RAB5C SPPL2A SURF4 ATP5MF SPOCK2 CEMIP2 CSGALNACT2 LBR SLC1A5 TIGIT CEACAM1 RPN1 CHST12 CD8B CNNM2 IL7R CAMK2D ERLIN2 SLC2A3 ITGA2 CDS2 LAYN DDOST PACC1 IFNAR1 CD80 CD59 CD70 CD69 DIAPH1 HCLS1 ITGAX IL12RB1 EVI2B FLT3LG PTPRK MYO1G NECTIN3 CERS2 FASN CD63 NPC1 VDAC1 CD6 SLC44A1 P2RY10 TMEM165 FAM174A LAMP1 GPA33 TNFRSF1B SLC7A6 EFNA4 STOM PLXNA1 CD55 TMC8 SIRPG LMAN1 SUN2 GLG1 ICOS CD3G JAM3 HSD17B12 PANX1 PTGDR2 SLC7A1 HLA-F F2R ATP13A1 TTYH3 LRRC8C IL2RB CD38 CDCP1 MBOAT7
Column: mmc1.xlsx-Combined_Output-Protein_Gene
Caption: Supplemental Table S1

Genes (64): SLC29A1 MOGS ENTPD1 CYC1 TTYH3 CLEC2D SLC7A5 CERS2 TFRC HLA-DPB1 PTPRJ SEL1L SLC2A1 MGAT1 HLA-C CD82 ATP6AP1 HLA-A ITGAX SEMA4A MTDH ICAM1 LAG3 BST2 STIM1 TMX4 ENPP1 CCDC47 CD69 TNFRSF9 KIT SLC5A6 CD83 SLC1A5 CD70 RTN4 ALCAM LAMP3 CD109 GALNT2 SLC39A14 CRTAM TAPBP EVI2B FASN HLA-DRA PLPP1 TMX3 CD74 SLC7A1 HLA-DQA1 SLC1A4 TNFRSF11A GOLM1 HLA-DPA1 CD84 CPM COX6C B4GALT1 SLAMF7 CD63 TNFRSF18 IL18R1 RAB27A
Column: mmc1.xlsx-Significantly_Upregulated-Protein_Gene
Caption: Supplemental Table S1

Genes (40): TGFBR2 CNNM4 P2RY8 CD47 ITGA4 SLC12A7 SEMA4C CD99 EPHA4 IL10RB CACNA2D2 LY9 NRCAM BTN3A3 SIGIRR VIPR1 SLC44A2 ATP1B1 ANO9 CD99L2 CD40LG TMC8 ADAM17 SUSD1 GPA33 ICAM2 TRPV2 TSPAN14 VNN2 NCR3 NT5E PLXNA4 EFNA4 STING1 IL7R TMC6 MELTF TRAT1 CCR7 IL17RA
Column: mmc1.xlsx-Significantly_Downregulated-Protein_Gene
Caption: Supplemental Table S1

Genes (1042): HLA-DRB1 TNF BSG MPZL1 CD276 FAM174A RAB35 TFRC ATP6AP2 STX4 TCIRG1 GCNT1 TSPAN31 ITGB5 IL2RA F11R TMIGD2 MBTPS2 CCR7 TNFSF8 SLC35E1 MYORG PDGFRB VSIR SPN TSPAN15 ATP1B3 MPPE1 BTN2A1 PTPRA SLC38A1 IGF2R ACSL3 PIP4K2A RAB8B HLA-DQA1 SLC30A7 PEX11B RDH11 GIMAP1 ITGA3 C1GALT1 RRAS2 SLC46A1 HEG1 CD55 DERL2 SSR3 SLC36A4 KCNN4 FLVCR1 HLA-DMB ENTREP3 CNNM4 ITGB7 B3GAT3 PVR FLOT2 LRRC8A SEC11C ARL6IP5 ASPN CSGALNACT2 S1PR4 ALG1 BTN3A2 B3GALNT1 SLC4A2 TEX10 RACK1 MEGF9 LGALS1 GPR171 PLXNB1 GPR84 MAN2A2 CD80 LAX1 SURF4 CXCR6 CD74 IL12RB1 CD101 KLRG1 STING1 PIEZO1 SEMA7A RMP64 DIAPH1 NOTCH1 RAC1 SLC30A1 SLC7A11 RHOG QSOX2 ALG5 ITGAL MYO1G ITGA5 NCSTN SLAMF6 IL2RB HSD17B12 ALCAM ABCB7 ABCC1 IFNAR2 CPD SGPL1 LFNG SNTB1 PDE3B RNF149 SIGIRR ITPR3 CD3G LRFN4 CD70 TGOLN2 MAN1C1 GALNT4 HLA-DPB1 PON2 KDSR LRP8 ERGIC2 B4GALT3 GOLPH3 SLC38A5 CCR4 MTDH DGCR2 LPGAT1 MFN2 ABCB6 CD8B ADCY7 UQCRFS1 ADAM10 HLA-E BTLA CLN3 EFNB1 ITGAD ATP6V0A2 SLC23A2 SOAT1 SPINT2 ERAP1 JAG2 TAP2 DHCR7 INSR FAM234A ATP5MK SLC31A1 RFNG PACC1 SLC5A6 TMEM209 PLPP1 CNIH4 LRFN1 RAB9A TMEM87B TMC6 HLA-DRB5 SLC33A1 ATP13A1 LRP10 EFTUD2 OSTM1 CD2 RAB29 CD164 COX6C IMMT HLA-DRA PODXL2 AMIGO2 GGH PON1 DHRS7B ABCD3 MAN1B1 ST3GAL4 PHEX NECTIN1 DCXR GALNT10 BST2 SLC43A1 CYB561D2 CD48 MLEC RAB2B ST8SIA4 TMED1 SUN2 MFGE8 NDUFB5 ERAP2 ADGRG5 SLC27A2 EVI2B BST1 CD6 KIAA2013 GPAA1 TAP1 SLC43A3 EBP RDH10 PTGDR2 AFG3L2 LRCH4 EMB CAP1 IFNGR1 EHD4 KIAA0319L ABCC4 CYBC1 ATAD3A TMPRSS11E MT-ND4 ADAM8 STK10 TNFRSF14 B4GAT1 SLC19A2 MPZL2 SLC4A4 SLC1A5 CD38 NCR3 HAVCR2 GPAT3 JAM2 HLA-DRB3 PLVAP TMEM33 IGSF3 TPCN1 MEGF8 GALNT3 CD46 S1PR1 P2RX4 CD151 CHSY1 ATP1B1 IQGAP1 NRP1 ELOVL1 GPR180 FAM20B SLC12A2 LILRB1 LAIR1 NEO1 CNNM3 SPOCK2 FGFRL1 SLC12A6 SACM1L C19orf38 ESYT2 SEL1L3 CNR2 SLC37A1 CALCRL FUT8 ATRAID TLR5 P2RY11 KRT1 TMEM25 APOBR SLC39A6 ADAM17 PAG1 MT-CO2 SEC22B STT3A SPPL2A TMEM181 APP ROBO1 VAPA RTN4R SDC4 ITGAX TGFBR3 CERS2 SEC11A TM9SF3 CD99L2 PRRT3 LAMP2 TSPO PTTG1IP B3GALT6 MYADM SLC2A13 ADORA2B MIA3 CPM TRAF3 TNFSF11 ANXA2 JAML ST3GAL1 EXTL3 MGAT2 SLC25A10 SSR4 SIGLEC10 MICA PLXNA4 LPAR5 ALOX5AP CXCR4 TNFRSF11A CD28 RAB1B ERLIN1 TOR1AIP2 SLAMF1 TM9SF2 CPT1A NDST2 KIDINS220 TTYH2 MMP25 SLC2A1 CD33 GLIPR1 SPCS2 ITGB3 ABCA7 SMPD4 ERMP1 ERGIC1 FLT3LG SLAMF7 ADAM19 FKBP11 VNN2 SFXN4 PTDSS1 CHST12 ANTXR2 CLCN5 PNPLA6 TOMM70 TMEM154 JKAMP CMTM6 TXNDC15 CD200 HACD3 PIK3IP1 ITGA2 GPR15 GPR107 INTS1 SLC12A7 SLCO4C1 SUSD1 NT5E VAMP5 MFSD6 NDUFB8 CDC42 LSP1 CCDC47 ALG9 CALHM2 SLC9D1 SLC25A1 ACVR1 LRP5 ITGB2 LAMP3 TRAT1 RECK VDAC1 SEC61A1 ALG2 LRFN3 TMEM258 SLCO4A1 KLRC1 CD3D XXYLT1 TAPBP MCAM GPR65 SLC20A2 ATP6AP1 PSD4 STOM TMEM214 LETM1 PTGER2 SLC37A4 PIGG PTGDR ST6GAL1 NCLN CD84 CLEC12A LEMD2 RFTN1 TSPAN13 GDPD5 SLC25A42 F2RL3 CKAP4 TSPAN33 ZDHHC20 CD247 TGFBR1 SLC25A32 PLXNA3 SLC35A5 ACP2 TNFRSF4 SYNE3 MAN1A1 ITCH CSF2RB MT-ND5 FADS2 TM2D3 MCOLN2 SEMA4A SLC12A9 SRGAP2 RTN4 TMEM106B IL6ST FKBP8 LAYN CD44 SH2D2A CNP TMEM106C CNNM2 TM7SF3 CERS6 GOLIM4 ATP8A1 CSPG5 ECM1 SLC26A2 PANX1 HLA-DQB2 ITM2B PLAUR ENG LY9 ADCY9 ZMPSTE24 SEC63 SLC25A6 GALNT1 SPTLC2 SFXN1 TMEM248 DDOST DPP4 CD226 TMEM87A FAP SCARB2 NTRK1 VKORC1 MT-CO3 CD40 NDUFB11 ICAM3 PTGFRN SNTB2 TMED2 PRKD2 BCS1L STT3B TREML2 TMEM63A PTGER4 SLC39A10 SRPRB ENTPD1 MSMO1 ICAM2 LMF2 BCL2 MAGT1 LDLR TRPM7 CDC50A MELTF ZDHHC5 PI16 RHOT2 DNAJA2 PTGIS TMED10 FLOT1 DPEP2 S1PR2 EFCAB14 SERINC3 CLIC1 LY75 SPNS1 MGAT4B MAN2A1 IL7R RHBDD2 PTPRK GALNT2 NMUR1 DPM3 MBOAT7 TTYH3 LRRC8D CDIPT TMED9 LBR TM9SF1 SLC61A1 SSR2 MMGT1 LMBRD2 PTPRC SLC25A13 DAG1 RAP1B RHOA IGF1R HLA-DQA2 ITGA4 ANO6 GLT8D1 LRRN3 ALG3 ICOSLG THY1 RHOF SORL1 HCAR1 SEC61B RER1 TSPAN5 EDEM1 TIE1 NAPA RAB8A DERL1 SLC5A5 IL1RAP LMAN2L C3orf18 SDK2 AP2A1 RAP1A SLC25A3 TNFRSF1A GALNT11 M6PR CD7 HM13 TMEM63C MCOLN1 PGAM5 REEP5 RHEB TMEM178B TNFSF14 GOLM1 APMAP ADA SLC25A5 PLXNC1 GNA13 NDUFB6 SLC19A1 MAOA LMAN2 ICAM1 TSPAN4 ABCC5 AP2M1 ABCB1 SLC20A1 ITPR2 CLEC2B KIT SLC8B1 SELL HLA-B ADCY3 CD200R1 CRTAM TMEM165 IL3RA TMEM126A CIB1 TMED5 GYPC P2RY10 HLA-DPA1 SEMA4B CD40LG ACSL5 CANT1 RRP12 TMEM120A CD9 NCEH1 MDGA1 MAN1A2 YES1 IL17RA SLC38A10 SLC11A2 LRIG1 EMC1 TRAM1 NOTCH2 SLCO3A1 SLC1A4 MGST3 TOR1AIP1 ADGRG1 SIDT1 ATRN SPPL2B RPSA CPNE1 EMC4 NSDHL COMT CD27 KTN1 ATP5MF SIT1 CD109 SLC25A12 STX3 NNT TNFRSF8 CD244 ATP8B4 IL10RB MERTK GDE1 PGRMC2 BTN3A3 SLC25A11 ANO9 KLRK1 RPN1 NCOR2 CD37 UBR4 KDELR1 SLC39A8 AP2A2 SLC5A3 CASD1 TMCO1 TNFRSF1B SLC38A2 ITM2A TMX3 L1CAM ADAM9 PEX3 ITFG1 PLD3 VDAC2 BPNT2 CD5 TRPV2 BAX SYPL1 MR1 LMBRD1 CD69 RAB5C APBB1IP TIGIT C1orf159 SELPLG CD63 HLA-C GPR183 RRBP1 FAM234B LAG3 ERGIC3 BTD GNG8 SLC7A1 SLC7A5 IGFLR1 SLC16A3 ATP2B4 SSR1 ATL3 EFR3A CD59 PLXNB2 HLA-A SLC39A14 SLC75A1 ACSL4 CRLF2 CYC1 HLA-DMA IL9R RAB27A CLCN3 ST6GALNAC6 BMPR2 SLC25A22 LRRC32 SLC35B2 SPTLC1 FGFR1 ABCG2 CD81 SLC9A1 CLPTM1L SORT1 NCAM1 EVI2A COX15 BCAP31 ICAM5 SLC3A2 CD72 MTCH2 LRIG2 GPR68 SV2A ATP2A3 MSN MGAT1 CD99 IL18R1 MILR1 EHD1 EMP3 CANX PIGS ERLIN2 NCKAP1L MFAP4 SLC26A6 SLC25A24 LMAN1 CD86 CEACAM1 SFXN2 UXS1 VCAM1 TMX1 TECR RELL1 DCBLD1 ATP11A PLP2 VLDLR GPR55 ATP2B1 EMD FLT4 ATP7A DAD1 SEL1L HYAL2 S1PR3 CD274 STIM1 F2 ADAM15 CEMIP2 BTN3A1 IL27RA ELAPOR1 SCRIB GLG1 CDS2 PGAP6 FCRL3 PTPRCAP IL17RB PDCD1 MRC2 P2RY8 SCARB1 SIRPG SEMA4C VDAC3 TSPAN2 AGPAT5 CD82 SLC12A4 ESYT1 P2RX7 TIMM50 NRP2 SCAMP3 SLC7A6 RHBDF2 HFE TMEM245 ATP13A3 SLC9A7 CD300A SPCS3 GPR87 GGT1 PCNX3 MOGS NPTN ATP11C GNPTAB SIDT2 TM2D1 GNG2 F2R TMC8 CLDND1 CDCP1 CHPF2 UBIAD1 STX11 PLXNA1 TSPAN3 STX7 YBX3 MPDU1 FAR1 CADM1 ASPH LAMP1 CD3E TMEM9B ATP2A2 CISD2 KLRD1 MFNG RPN2 ITGAM NPC1 HVCN1 CYSLTR1 OPA1 TGFB1 SLC44A2 SLC2A3 PIGK TMED4 ENPP3 GRK6 EMC7 UNC45A FMOD CCR2 CD68 MANEA SEMA4D NDUFB3 PTPRJ RELT CD96 ORAI1 KCNA3 CLPTM1 TM9SF4 CLEC2D GIMAP5 GIMAP2 FDFT1 ATP1A1 SLC16A1 GAPVD1 CD8A HCLS1 TSPAN14 EMC10 FAS TGFBR2 RAB5A PRNP NDC1 TMEM94 NOMO1 YME1L1 TMED7 IL4R NRCAM NDUFB1 C16orf54 IGSF8 PTCH1 LTB DSG2 PTK7 TMEM167A HACL2 DHCR24 EDA2R KCNAB2 LRRC8B HLA-F XYLT2 TNFSF4 SFXN3 NUP210 ITGAE APLP2 SLC25A40 TMEM43 SDHC PGRMC1 KIR2DL5A CSF1 TMUB1 SLC4A7 B4GALT1 NECTIN3 GINM1 ITGA1 SUSD3 CD83 GPR174 IKBIP CYB5B FKTN AP2B1 ATG9A NTRK2 ITPR1 IFNAR1 TNFRSF25 LPAR6 TNFSF10 SLC9A6 SLC52A2 PIP5K1A TRAF3IP3 CD47 PTGIR ECE1 TMEM179B GXYLT1 GOLM2 ATP11B LPCAT1 DNAJA1 FASN GPR132 HS2ST1 P4HTM PGAP3 IL12RB2 ELOVL5 KLRB1 TPST2 RUSF1 SLC15A4 TOMM22 CAMK2D AUP1 DHRS3 GALNT7 LRBA SLC25A20 MT-CO1 EFNA4 FN1 PECAM1 TNFRSF18 CHST11 B3GNT2 SIGLEC12 SNAP23 NCR3LG1 TMPO CD58 LTB4R CD53 ATP6V0D1 LNPEP TMEM131L SERINC1 MGAT4A JAG1 CD320 SCAMP2 RAB18 TMX4 SLC44A1 CD4 NELL2 SLC6A6 NOMO2 ITGAV DLG1 PIGT FBLN1 ENPP4 LRRC8C TOR4A LRRC59 GLMP TMEM237 MTFP1 SLC22A5 GALNT6 CXCR3 SLC25A19 SPCS1 ANPEP IL10RA SLC29A1 VTN ITGB1 ICOS IL2RG TNFRSF9 ENPP1 HLA-DQB1 ABHD12 MFAP3
Column: mmc3.xlsx-Combined_Output-Protein_Gene
Caption: Supplemental Table S3

Genes (131): ITGA5 BTD CCDC47 PHEX SSR1 TMED7 XXYLT1 VDAC2 QSOX2 TMEM181 FKBP11 ATG9A MTCH2 TMEM179B FUT8 GXYLT1 JAM2 ELAPOR1 SIDT2 MAN1B1 MGAT4A CHSY1 ST3GAL1 RAB8B TMEM63A LMAN2 MAN1A1 RFTN1 PIP4K2A CD72 SLC16A3 B3GALT6 SLC2A13 TSPAN31 LAMP1 EMC10 TMED1 LRRC32 VDAC1 VSIR TMEM43 PTTG1IP IKBIP NDUFB8 HLA-DMB PTGDR2 NUP210 EFCAB14 LAMP2 CLEC12A ATRAID SSR2 SORL1 TMED9 TMEM245 GALNT3 ALG9 ATP8A1 MAN2A2 TM9SF3 UXS1 FAM174A GOLM2 NPC1 MIA3 MBTPS2 CPD ALOX5AP CYB5B APMAP ATP6AP1 EFTUD2 CD68 ESYT1 KIAA0319L PGRMC1 ITGAD CYC1 ERGIC1 C1GALT1 MAN1A2 RTN4R NELL2 L1CAM COX15 CD74 DPEP2 B3GNT2 GPR107 CLEC2B ST6GALNAC6 MGST3 ATP6AP2 SDHC TMEM87B GNPTAB TMED4 TOR1AIP2 GALNT2 NMUR1 TGOLN2 GIMAP5 STIM1 SLC27A2 HS2ST1 CYB561D2 NTRK2 GALNT7 VKORC1 VAPA PON2 KTN1 P2RX4 SDK2 MAN2A1 MSMO1 B4GALT3 MGAT1 HVCN1 PGAP3 ERMP1 EMC4 SLC2A3 NOMO1 GGH FDFT1 SPOCK2 SLC15A4 FAM20B TMEM120A LMAN1
Column: mmc3.xlsx-Significantly_Upregulated-Protein_Gene
Caption: Supplemental Table S3

Genes (64): TSPAN33 HLA-C SLC6A6 ADAM15 RELL1 SLC38A5 BST2 SLC20A1 IL18R1 CSF1 SDC4 IGFLR1 IL2RA ATP13A3 KCNA3 TGFBR3 TTYH2 SLAMF1 IL12RB1 ADCY3 VCAM1 TMEM154 FLT3LG CLEC2D ECE1 SLC7A11 MICA NOTCH1 SELL LRP8 GPR183 SLC19A2 TNFSF4 PTPRK CD80 SLC30A1 UBR4 NCR3LG1 KLRD1 CD38 DCBLD1 CRLF2 LRIG2 CD86 CEACAM1 ACVR1 RNF149 SLC5A6 LAX1 SLC4A4 TNFSF8 IL3RA NRP2 SLC52A2 TIGIT GPR15 PTGIR SLC1A5 SLC39A14 IL12RB2 SLC7A1 CD274 TREML2 CD70
Column: mmc3.xlsx-Significantly_Downregulated-Protein_Gene
Caption: Supplemental Table S3

Paper: PMC9006863 (part 2 of 2)
